Paper: PMC11015155
Source: Rummagene, which extracts columns of genes from supplementary tables. Genes are given as human symbols even where the study used another organism, and not in the table's order.

Column: mmc2.xlsx-Additional_file_2-Unnamed_8
Genes (18): CMTM7, CMTM8, COL5A2, COL9A3, COP1, DYNC1LI1, LDLRAD3, MPPED1, NKTR, PDPK1, PPFIBP1, PRDM1, RBMS3, SCUBE1, STK3, STT3B, XPR1, ZNF830

Column: mmc2.xlsx-Additional_file_3-Unnamed_7
Genes (16): CMTM8, COL5A2, COL9A3, DYNC1LI1, LDLRAD3, MPPED1, NKTR, PDPK1, PPFIBP1, PRDM1, RBMS3, SCUBE1, STK3, STT3B, XPR1, ZNF830

Column: mmc2.xlsx-Additional_file_4-Unnamed_7
Genes (5): COL9A3, DYNC1LI1, PDPK1, STK3, STT3B
